Source: Rummagene, which extracts columns of genes from supplementary tables. Genes are given as human symbols even where the study used another organism, and not in the table's order.

Genes (12): TIGAR, PDK1, PGAM1, FH, PGLS, SCO2, PKM, HK2, G6PD, PFKFB3, LDHA, PGK1
Column: mmc1.pdf-0-Reverse_Primer

Paper: PMC12069116
